Gene lists read by software from the paper's tables and supplementary files (Rummagene). Names were converted to human gene symbols, whatever the organism studied; row order is not kept.

Genes (10): JUN, CASP3, CASP8, PTGS2, MYD88, CASP1, NLRP3, IL18, CXCL8, IL1B
Column: jir-16-5729.nxml--Gene_Id
Caption: as IL1B, CASP8, JUN, MYD88, CXCL8, CASP1, PTGS2, NLRP3, CASP3, and IL18 (Figure 6D, **Table 4**)  Information of the 10 Hub Genes (DEPRGs)PTGS2JUNCASP1NLRP3CASP8MYD88CASP3CXCL8IL18IL1B

Paper: PMC10697095
